Paper: PMC10343634
Source: Rummagene, which extracts columns of genes from supplementary tables. Genes are given as human symbols even where the study used another organism, and not in the table's order.

Column: molecules-28-05260.pdf-4-Unnamed_0
Genes (8): C6orf47, PRB3, C6, C9, C5, C7, BAG6, C12orf57
